Paper: PMC5865766
Source: Rummagene, which extracts columns of genes from supplementary tables. Genes are given as human symbols even where the study used another organism, and not in the table's order.

Column: mmr-16-05-5894.nxml--Gene
Caption: while avoiding contamination from genomic DNA. Primer sequences and TaqMan probes are listed in **Table II**  List of primer sequences and TaqMan probesFATE1MAGEC2LAGE1MAGEA1MAGEA3NY-ESO-1SPANXA1SPANXCSSX1PLAC1GAPDH
Genes (9): SPANXC SSX1 PLAC1 SPANXA1 MAGEA1 GAPDH FATE1 MAGEA3 MAGEC2
